Paper: PMC10981745
Source: Rummagene, which extracts columns of genes from supplementary tables. Genes are given as human symbols even where the study used another organism, and not in the table's order.

Column: 41598_2024_Article_57470.nxml-Table_1-Factor_number; 41598_2024_Article_57470.nxml-Table_2-Unnamed_0; 41598_2024_Article_57470.nxml-Table_3-Unnamed_0; 41598_2024_Article_57470.nxml-Table_4-Unnamed_0; 41598_2024_Article_57470.nxml-Table_6-Factor
Genes (8): ATP5PF, F10, F2, F3, F5, F7, F8, F9

Column: 41598_2024_Article_57470.nxml-Table_5-Levels
Genes (9): ATP5PF, F10, F2, F3, F5, F7, F8, F9, ST6GALNAC4
